Paper: PMC8045772
Gene lists read by software from the paper's tables and supplementary files (Rummagene). Names were converted to human gene symbols, whatever the organism studied; row order is not kept.

Column: v1.xml-Table_2-Unnamed_0; v1.xml-Table_3-Unnamed_0; v1.xml-Table_4-Unnamed_0
Genes (5): C2, C3, C4A, C5, C6
